Paper: PMC9344313
Source: Rummagene, which extracts columns of genes from supplementary tables. Genes are given as human symbols even where the study used another organism, and not in the table's order.

Column: mmc1.docx-1-Gene1
Caption: Multimedia component 1
Genes (9): FGF23, FGFR2, SLC34A1, FGFR3, SLC34A2, FGFR4, FGFR1, CYP2R1, ACTB
